Gene lists read by software from the paper's tables and supplementary files (Rummagene). Names were converted to human gene symbols, whatever the organism studied; row order is not kept.

Genes (5): UPP1, SARS2, RELN, SLC4A1, INSR
Column: media-1.xlsx-Table_S2-Unnamed_5

Paper: PMC10197702
